Paper: PMC7490397
Source: Rummagene, which extracts columns of genes from supplementary tables. Genes are given as human symbols even where the study used another organism, and not in the table's order.

Column: 41419_2020_Article_2969.nxml--Gene
Caption: PCR system (Hercules, CA, USA). The RT-qPCR conditions were activation at 95 °C for **1**  Oligonucleotide sequences of quantitative real-time PCRIL-17AReverseIL-17FIL-21IL-22RORγtSox4Sox13PLZFIL-1RIL-23RCCR2CCR6PTENGAPDH
Genes (8): CCR2, CCR6, GAPDH, IL17A, IL17F, IL22, PTEN, ZBTB16
